Paper: PMC11791013
Gene lists read by software from the paper's tables and supplementary files (Rummagene). Names were converted to human gene symbols, whatever the organism studied; row order is not kept.

Column: mmc1.docx-0-Supplemental_Table_1_Primers_used_in_RT-qPCR_analysis
Genes (10): TNC, CD86, IL10, COL1A1, MMP3, IL6, IL1B, MRC1, TNMD, GAPDH
